Gene lists read by software from the paper's tables and supplementary files (Rummagene). Names were converted to human gene symbols, whatever the organism studied; row order is not kept.

Genes (258): ADORA2B ACSL5 GRB10 SERPINE1 HEY1 PPP1R18 MXD1 IL6R SNAI2 ASB2 GSDME CPNE8 TMEM143 AKR1B10 CREB5 TIMP1 TUBE1 SGMS2 GCLC AP1S3 SH3RF1 GPAT3 SRGAP1 DMRTA1 TBPL1 SLC51B IGFBP3 UPP1 LETM2 RCL1 STEAP2 DHRS7 CYP7A1 ADAT2 SLC1A2 PTGR1 CES1 ITIH1 CYP3A43 KDM7A ACTR10 ID1 CCR7 YPEL2 TMEM167B CHGB PPP1R15A CENPI SPP1 CSGALNACT2 PALLD ARL8A ZNF565 RGCC MT1A CTSB PIM1 NFIL3 S100P C1orf116 PAQR5 CAPN2 TGM2 RBM24 AKR1B15 FLOT1 MEP1A ITPR3 CYP4F2 AOX1 MTMR6 SGO1 RAP1GAP2 ANXA3 OPTN PLAUR ELK3 IL4R TRIB1 ANGPTL3 FAM111B NTSR1 FRY NEK3 ATF3 SOWAHC EMP3 ANTXR2 ALDOB PAQR3 VNN1 CDCA2 HMMR ITPRIP RRAS2 TMEM267 EGFR IER3 LRRC8B PNPLA3 ERRFI1 H3C2 ATP6V0D2 SFN TMTC3 CEP290 BTG3 PHF21A AKAP12 SLC22A15 H3C15 HOOK2 TGFB1 RAB3GAP1 PXK S100A11 MAP3K20 CD58 NLN NLRC4 BHLHE40 IDS MT1H CD9 ARAP2 TSACC MT1X MT2A E2F8 ITGA2 H4C1 ATF6 CD109 MMP3 RIT1 HIVEP2 FOSL1 CACNA2D4 DIO1 GLIPR1 HKDC1 KRT23 ABR KLF5 AREG H1-0 MTHFR ESAM G6PC1 ODAM SERPINE2 PRRG2 CSTA IFIT3 ZNF341 MSANTD3 SGO2 GTPBP2 ANKRA2 ERN1 PITPNC1 ANKRD1 ESCO2 DCAF10 LEAP2 JAG1 PDGFA PTGR3 MOSPD1 LGALS3 HBEGF SMAD6 SPRY4 ROR1 KPNA5 ASF1A LURAP1L KLF11 COA8 NKAP PTPN3 SCARA3 LAMP3 CLIP2 MCTP1 PAEP FAN1 GINS2 CAMSAP2 CDC25C CCL20 CD55 RNF19B CSF1 IL11 TMC7 CDKN1A AFM BMP6 TCP11L2 DEPDC4 C9orf72 CDH1 CYP3A5 KCNMB3 UTP25 MAGI2 NAGS F2RL1 CMSS1 MRGPRX4 CD24 ARG2 GBE1 TM4SF19 SERPINB8 ANGPTL8 AXL TIMM9 FASTKD1 FHL2 CEMIP2 LCP1 GDF15 H1-5 C5AR1 HPCAL1 TUSC3 DPY19L4 REXO2 VASP ARHGEF39 DUSP5 SPIRE1 AQP3 PRLR LAPTM5 H2BC14 YIPF4 IGFBP1 SLC16A6 RASD1 LIF IFRD1 CEMIP EGR1 ARHGEF2 SLC22A7 TAGLN3 POTEF CLIP4 SLC20A1 NQO1 DUSP12 DYNC2H1 PLEKHH2 HMGA1 H2AC11
Column: pharmaceutics-13-00356.nxml--Gene_Code
Caption: with a log2 fold change of 2.0 and 0.5 (with a p-value < 0.05) (**Table A1**)  Differentially expressed transcripts in the HepG2 cells exposed to Ch-SeNPsDUSP5RGCCPAQR5TMC7AQP3AKAP12PALLDPAI-1LURAP1LCSGALNACT2GPRC5A; MIR614C5AR1EMP3GPAT3TM4SF19-TCTEX1D2RBM24TM4SF19SERPINB8IER3PDGFAMMP3CSTAITGA2CAPN2SLC51BEGR1SLC16A6JAG1ESAMAXLPAEPHEY1FHL2TIMP1IGFBP3SPRY4F2RL1ITPR3PLEKHH2S100A11RASD1TUSC3CD55HKDC1SPIRE1ARG2NKAPGDF15ACSL5AREGEGFRSLC1A2ARHGEF2SFNIGFBP1LGALS3ID1SRGAP1NTSR1ELK3CACNA2D4HPCAL1GTPBP2MCTP1TCP11L2SH3RF1FOSL1ATP6V0D2DYNC2H1CLIP4RAP1GAP2SERPINE2IL6RKLF5NDE1; MIR484ATF6CCPG1; MIR628ARAP2TRIB1ERRFI1GCLCSGMS2CD22; MIR5196MT2AGLIPR1CDKN1ACEMIPTGFB1CD58MEP1ABHLHE40TIMM9BMP6IL4RTMEM2DMRTA1ANKRD1MT1B; MT1CPAKR1B10CD109SLC20A1ATF3TAGLN3MOSPD1IL11KDM7ACCR7MXD1PITPNC1PLAURRABGGTB; SNORD45B; SNORD45A; SNORD45CLETM2C6orf48; SNORD52; SNORD48AP1S3PPP1R15AARL8APAQR3LCP1HMGA1RCL1ANTXR2KPNA5RRAS2CCL20TUBE1LRRC8BDFNA5ERN1ZADH2PPP1R18ASB2IDSMAGI2MT1AANXA3ZAKCSF1PIM1MSANTD3NAGSREXO2VASPCREB5STEAP2MRGPRX4ITPRIPDIEXFMT1XPTGR1C9orf72ABRHIVEP2KLF11VNN1LAPTM5MT1IPCAMSAP2DPY19L4SLC22A15PTPN3SPP1NLRC4CMSS1HBEGFTGM2NLNAPOPT1UPP1LAMP3C5orf28P2RX5-TAX1BP3PHF21ACTSBS100PANKRA2FLOT1CEP290MT1HRIT1CEP295NL; TIMP2CES1ASF1AOPTNGRB10AKR1B15MTMR6FAN1ACTR10RNF19BNFIL3NQO1DHRS7MT1LLIFDUSP12KCNMB3PXKCD9H1F0ADORA2BKRT23BTG3AOX1SNORA17A; SNORA17B; SNHG7CPNE8EIF4A2; SNORA63; SNORD2; SNORA4; SNORA81; MIR1248SMAD6YIPF4FASTKD1TMTC3ADAT2ago-02TMEM167BDCAF10RAB3GAP1GBE1CLIP2SOWAHCNEK3IFRD1TBPL1ROR1FAM111BCDCA2DIO1HIST1H1BHOOK2CYP7A1CYP4F2PNPLA3TSACCHIST1H4AANGPTL3ADHFE1; C8orf46GINS2ARHGEF39POTEFHIST1H2AGZNF341NAT6FRYSOX6; MIR6073SGOL2MTHFRCD24ITIH1SCARA3TMEM143CDC25CLEAP2ZNF565E2F8CYP3A7; CYP3A7-CYP3A51PESCO2ODAMC1orf116HIST2H3ACHGBPRLRHIST2H3A; HIST2H3CCYP3A5HIST1H2BMSNAI2PRRG2SGOL1SLC22A7CYP3A43LINC00612IFIT3HMMRCDH1HIST1H3BAFMDEPDC4YPEL2G6PCANGPTL8CENPIALDOB

Paper: PMC8000472
